Gene lists read by software from the paper's tables and supplementary files (Rummagene). Names were converted to human gene symbols, whatever the organism studied; row order is not kept.

Genes (9): CCL18, XCL2, CXCL8, CXCL13, CXCL16, CCL21, CXCL2, CCL5, CXCL12
Column: cancers-16-03303.nxml-Table_1-Chemokine_Family

Genes (8): CCR7, CCR8, XCL1, CX3CL1, CXCR6, CCL2, CXCL1, CXCR5
Column: cancers-16-03303.nxml-Table_1-Chemokine_Ligands

Paper: PMC11648100
